Source: Rummagene, which extracts columns of genes from supplementary tables. Genes are given as human symbols even where the study used another organism, and not in the table's order.

Genes (5): GAPDH IL10 IRF5 MRC1 STAT6
Column: v1.xml-Table_1-Gene

Paper: PMC10038140
